Source: Rummagene, which extracts columns of genes from supplementary tables. Genes are given as human symbols even where the study used another organism, and not in the table's order.

Genes (51): TBC1D24 IFT80 GDPD1 ARHGAP25 LRPPRC CENPA HNRNPA2B1 IGLL5 SNRPE LYRM1 TAC1 ZNRF2 FKBP5 GCC1 RPS6KB1 APOB KXD1 MDN1 KBTBD3 CCL4 PARVG MTHFD2 ABCC5 PSMA1 ABCB1 PDCD11 STK38 MYH3 MEGF9 EPS8L2 CLEC2D ANKRD17 LIFR PDE7B PFKFB4 MREG HSPD1 TPP2 BROX SLC35B4 SNX6 PEMT RARS1 TIMM17A FAM204A SPTSSA GALNT11 LIF ABCB11 ACKR3 TERF2IP
Column: 12864_2017_3845_MOESM6_ESM.xls-Gene_list-Final_gene_list_Official_gene_symbol
Caption: Liver tissue (all results in Additional file **6**)  DAVID, Cytoscape (Reactome-FI and ClueGo), and String analysis for genes displaying increased expression in Daweishan compared to Wuding liver. The file shows all data of the analyses. (XLS 1984 kb)

Genes (114): PRDX3 DHX33 CCDC13 LRCH1 DRD3 PDE5A NYNRIN MBOAT2 APOB MTHFR PDIA2 MCUB RHAG LGALS4 TMEM8B HDAC11 EMILIN3 FADS2 PPIC ATP6V1C2 NPTXR KLF12 SFPQ ZDHHC7 CGGBP1 PLPPR5 ARSI MLST8 PPIP5K1 EVI5 ATP13A3 HBA1 WDFY3 KHDRBS1 WDR36 SDHAF4 NEK7 CRELD2 GPAM CR1 CAMP HSPA5 SEC16A HYOU1 RAB17 ARV1 RAB3GAP1 PAMR1 DISP2 DLGAP4 TMEM200B TRIM35 STYK1 CAD LECT2 IGLL1 PLXDC2 SLC22A6 CTSE HSP90B1 PNPLA3 LGALS1 CTBS STMN2 UFM1 HBG2 TMEM47 ANTXRL DISC1 INPP5E SFTPA1 PLEKHA6 KIF26B ARHGEF10L GJA3 TNRC6B GLA MOCOS TTC32 ESYT2 COL4A6 NCEH1 TTN PXYLP1 WFDC8 SDF2L1 CLPB CCL21 SLC10A4 ITGB8 TGM3 EBAG9 PISD PRKDC FAR1 NUP155 PDIA4 AIPL1 SULF2 RIC1 MSX2 SYNGR3 RP9 SH3GL3 SCAF8 KCNMB4 DUS3L TRPA1 OGA CHEK1 G3BP2 GSTA3 CUL5 SOX5
Column: 12864_2017_3845_MOESM5_ESM.xls-Gene_list-Final_gene_list_Official_gene_symbol
Caption: Breast Muscle (all results in Additional file **5**)  DAVID, Cytoscape (Reactome-FI and ClueGo), and String analysis for genes displaying increased expression in Daweishan compared to Wuding breast muscle. The file shows all data of the analyses. (XLS 3250 kb)

Genes (110): MCM10 CTSD TNFRSF1A POLR2B PIP4P2 SLC16A7 COL6A2 SH3BGR SMC6 MAP3K2 METRNL GUCA2B PFKM GAA VSIG4 TMEM201 TECR C1QA ACOD1 ATP6V0D2 MGP MT3 TMEM64 CYP39A1 FHL2 DKK3 SIK1 MTURN MYH6 HOPX TPRN CAVIN4 FABP4 HTRA1 GTSF1 TBXAS1 ECEL1 CMA1 TRIM47 TECTA KIF1B VNN1 UCP3 ACBD7 ST3GAL1 CLDN10 ACTN2 RPL3L SOAT1 MARCO RHOQ AK1 CKM COMTD1 CKMT2 TNFAIP2 MT-ND1 HYCC2 ASB15 CCL18 TPM1 ASS1 ACTC1 SLN EEF1A2 PKM NACA CST8 QDPR BPGM C1QC CACNG1 LMO2 CRCP TNNC1 SPARC MT-CYB IL13RA2 DNASE2B GP1BA COL6A3 COLEC12 INF2 TNNT3 CFH MYOM2 SUCNR1 VAPB COMT CLEC3B SYT16 FAT3 ZDHHC7 SH3BGRL2 HAGHL TBL2 C1QB GSTA3 NUDT10 GSN ACOX3 PLAC8 MID1 DCLK2 TINAG CYP4B1 WTAP TNNI2 CTSS TRDN
Column: 12864_2017_3845_MOESM3_ESM.xls-Gene_list-Final_gene_list_Official_gene_symbol
Caption: Breast Muscle (all results in Additional file **3**)  DAVID, Cytoscape (Reactome-FI and ClueGo), and String analysis for genes displaying increased expression in Wuding compared to Daweishan breast muscle. The file shows all data of the analyses. (XLS 2838 kb)

Genes (8): ACTN2 LGALS1 MYOM2 LGALS4 CAMP TNNC1 MYH6 TNNI2
Column: 12864_2017_Article_3845.nxml--Unnamed_0
Caption: Table **3**  Real time PCR verification of microarray data comparing the expression levels of genes in muscle and liver tissues of Wuding and Daweishan chicken breedsGene symbolCATHL2GAL7GAL4GAL1CAMPMYH6TNNI2TNNC1ACTN2MYOM2

Genes (25): MTRR CKB ASB1 CRB2 POSTN SASH3 DRD3 CNR1 PDIA2 MYL10 MYBPC1 CISH ZC3H14 NACA DUSP8 CSTA SERPINA1 KIAA1210 ANKRD1 CXCL8 MUSTN1 TMEM201 SNCG FLNC GSTA3
Column: 12864_2017_3845_MOESM4_ESM.xls-Gene_list-Final_gene_list_Official_gene_symbol
Caption: Liver tissue (all results in Additional file **4**)  DAVID, Cytoscape (Reactome-FI and ClueGo), and String analysis for genes displaying increased expression in Wuding compared to Daweishan liver. The file shows all data of the analyses. (XLS 913 kb)

Genes (8): GAPDH TNNC1 CAMP MYOM2 LGALS1 ACTN2 MYH6 TNNI2
Column: 12864_2017_3845_MOESM7_ESM.docx-0-Gene_Symbol
Caption: μL iQ™ SYBR Green Supermix, 0.5 μL (10 mmol/L) of each primer (Additional file **7**)  Real time PCR primers. All primers were designed to anneal at 60 °C. (DOCX 23 kb)

Paper: PMC5477733
